Source: Rummagene, which extracts columns of genes from supplementary tables. Genes are given as human symbols even where the study used another organism, and not in the table's order.

Genes (6): CD40LG, HLA-DRB1, IL6, MYD88, PDPN, TRNT1
Column: 12859_2025_Article_6122.nxml-Table_3-Gene

Paper: PMC12013097
